Paper: PMC11009413
Gene lists read by software from the paper's tables and supplementary files (Rummagene). Names were converted to human gene symbols, whatever the organism studied; row order is not kept.

Column: 41467_2024_47449_MOESM5_ESM.xlsx-BioID_data_-_Fig_2A-Unnamed_2
Genes (1472): A1BG AAK1 AAMDC AAR2 ABCD3 ABCE1 ABCF1 ABCF2 ABCF3 ABI1 ABLIM1 ABR ABRAXAS2 ACACA ACACB ACBD3 ACLY ACOT1 ACOT7 ACOT9 ACSL3 ACTA1 ACTB ACTN1 ACTN4 ACTR1A ACTR2 ADAR ADD1 ADNP ADRM1 AFDN AFTPH AGFG1 AGO1 AGO2 AGO3 AGPAT1 AGTPBP1 AHCYL2 AHNAK AHSA1 AIF1L AKAP1 AKAP12 AKT2 ALDH18A1 ALDH1A2 ALDH3A2 ALG13 ALG5 ALMS1 ALYREF ANAPC1 ANAPC5 ANK3 ANKHD1-EIF4EBP3 ANKLE2 ANKRD17 ANKRD28 ANKRD52 ANKS1A ANXA2 AP2A2 AP2B1 AP2M1 AP3B1 AP3D1 AP3M1 AP3S1 APBB1 APC ARAF ARCN1 ARF1 ARF4 ARF5 ARF6 ARFGAP1 ARFGAP2 ARFGAP3 ARFIP1 ARHGAP17 ARHGAP21 ARHGAP29 ARHGAP35 ARHGEF2 ARHGEF7 ARID1B ARL1 ARPC4 ARPIN-AP3S2 ASCC3 ASNS ASS1 ATAD3A ATG2B ATG3 ATP1A1 ATP2A2 ATP5F1A ATP5F1B ATP5F1C ATP5MG ATP6V1A ATP6V1B2 ATP6V1H ATXN10 ATXN2 ATXN2L AURKB BABAM1 BABAM2 BAG2 BAG3 BAIAP2 BAIAP2L1 BAZ1B BCAR1 BCAS3 BCCIP BCLAF1 BCR BICC1 BICD2 BLVRA BOLA2 BRAP BRIX1 BRSK2 BTF3 BUB1B BUB3 C1QBP C1orf198 C1orf35 C2CD5 CACYBP CAD CALD1 CALM2 CAMSAP1 CAMSAP2 CAMSAP3 CAND1 CANX CAP1 CAPRIN1 CAPRIN2 CAPZA1 CAPZA2 CAPZB CASC3 CAST CBL CC2D1A CCAR2 CCDC124 CCDC22 CCDC25 CCDC43 CCDC47 CCDC50 CCDC85C CCNB1 CCNK CCT2 CCT3 CCT4 CCT5 CCT6A CCT7 CCT8 CD2AP CDC23 CDC25C CDC37 CDIPT CDK1 CDK16 CDK2 CDK3 CDK9 CDR2L CDS2 CDV3 CEBPZ CELF2 CEP152 CEP170 CEP170B CEP192 CEP43 CEP55 CEP85 CEP97 CFL1 CHD4 CHMP2B CHMP4B CHMP5 CHORDC1 CIAPIN1 CIP2A CKAP5 CKB CKS1B CLASP2 CLINT1 CLMN CLN6 CLNS1A CLPTM1L CLPX CLTC CNIH4 CNN2 CNN3 CNOT1 CNOT10 CNOT11 CNOT12 CNOT2 CNOT3 CNOT6 CNOT6L CNOT7 CNOT8 CNOT9 COASY COG7 COMMD2 COMMD4 COMMD8 COPB1 COPG1 COPG2 COPS3 COQ8A CORO1A CORO1B CORO1C CORO7 COX17 CPAP CPEB4 CPNE8 CPSF3 CPSF6 CPVL CRACD CRK CRKL CRMP1 CSDE1 CSE1L CSNK1A1 CSNK2A3 CSRP2 CSTF2T CSTPP1 CTBP2 CTIF CTNND1 CTPS1 CTTN CTTNBP2NL CUEDC2 CUL4B CYBA CYFIP1 CYFIP2 CYLD DARS1 DBN1 DBNL DBT DCAF7 DCP1A DCP1B DCPH1 DCTN1 DCTN2 DDX1 DDX10 DDX17 DDX18 DDX19B DDX20 DDX21 DDX24 DDX27 DDX39A DDX39B DDX3X DDX46 DDX47 DDX5 DDX50 DDX54 DDX55 DDX6 DENND4C DEPDC1B DHFR DHPS DHRS7B DHX15 DHX29 DHX30 DHX36 DHX57 DHX9 DIABLO DIAPH1 DICER1 DIP2A DIS3 DLG5 DLGAP5 DNAAF2 DNAAF5 DNAJA1 DNAJA2 DNAJB1 DNAJC11 DNM1L DNM2 DNMBP DOCK4 DOCK7 DOLPP1 DPM1 DPYSL2 DPYSL3 DPYSL4 DPYSL5 DRG1 DRG2 DSP DST DUT DVL1 DVL2 DVL3 DYNC1H1 DYNC1I2 DYNC1LI2 DYNLL1 DYNLRB1 ECD ECH1 EDC3 EDC4 EDF1 EDRF1 EEF1A1 EEF1B2 EEF1D EEF1G EEF2 EEF2K EFHD1 EFHD2 EFTUD2 EHBP1 EIF2A EIF2B1 EIF2B3 EIF2S1 EIF2S2 EIF2S3 EIF3A EIF3B EIF3C EIF3D EIF3E EIF3F EIF3G EIF3H EIF3I EIF3K EIF3L EIF3M EIF4A1 EIF4A3 EIF4B EIF4E EIF4E2 EIF4ENIF1 EIF4G1 EIF4G2 EIF4G3 EIF4H EIF5 EIF5A EIF5B ELAVL1 ELP4 ELP5 ELP6 EMD ENAH ENO1 ENSA ENTR1 EPB41 EPB41L2 EPB41L3 EPHA2 EPPK1 EPRS1 EPS15 EPS15L1 EPS8 ERBIN ERC1 ERCC6L ERLIN2 ESYT1 ETF1 EXOC4 EXOSC6 EXOSC9 EZR FAAP20 FAF2 FAM107B FAM114A2 FAM120A FAM193A FAM91A1 FANCI FARSA FASN FASTKD4 FAU FBL FBRSL1 FERMT2 FIP1L1 FKBP15 FLNA FLNB FMC1-LUC7L2 FMNL2 FMR1 FOXO1 FOXO3 FRG1 FTSJ3 FUBP3 FUS FXR1 FXR2 G3BP1 G3BP2 GAK GAPVD1 GARRE1 GART GCLM GCN1 GEMIN5 GEN1 GFPT1 GGA1 GGA3 GIGYF1 GIGYF2 GIPC1 GIT1 GIT2 GKAP1 GLE1 GNAS GNL3 GOPC GPATCH1 GPBP1 GPBP1L1 GPHN GPN1 GPRIN1 GPS1 GPX1 GRK2 GRWD1 GSK3A GSK3B GSPT1 GSTCD GTF3C4 GTF3C5 GTPBP1 GTPBP4 H1-10 H1-2 H1-3 H1-4 H2AC13 H2AC19 H2AZ1 H2BC17 H2BC18 H3-3A H3C15 H4C15 HACD3 HACL2 HAUS1 HAUS2 HAUS3 HAUS4 HAUS5 HAUS6 HAUS7 HAUS8 HBS1L HCFC1 HDAC1 HDAC5 HDGFL2 HDHD5 HDLBP HECA HELZ HGS HINT1 HK2 HLCS HM13 HNRNPA0 HNRNPA1 HNRNPA2B1 HNRNPA3 HNRNPAB HNRNPC HNRNPD HNRNPF HNRNPH1 HNRNPH2 HNRNPH3 HNRNPK HNRNPL HNRNPM HNRNPR HNRNPU HP1BP3 HSD17B10 HSD17B12 HSP90AA1 HSP90AB1 HSP90B1 HSPA1A HSPA2 HSPA4 HSPA5 HSPA6 HSPA8 HSPA9 HSPD1 HSPH1 HTR1F HUWE1 HYOU1 IARS1 IARS2 IBTK IFIT5 IGBP1 IGF2BP1 IGF2BP2 IGF2BP3 ILF2 ILF3 INPPL1 IPO11 IPO5 IPO7 IPO9 IQSEC2 IRAK1 IRF2BP2 IRS2 IRS4 ISYNA1 ITSN1 ITSN2 JMJD1C JPT1 JUP KANK2 KAT7 KATNA1 KATNB1 KDELR2 KDM3B KEAP1 KHDRBS1 KHSRP KIAA1217 KIAA1671 KIF11 KIF13B KIF14 KIF1A KIF1B KIF3A KIF5B KIFBP KLC1 KLC2 KNL1 KNTC1 KPNA2 KPNB1 KRI1 KRT18 KRT19 KRT6A KRT8 LARP1 LARP1B LARP4 LARP4B LARS1 LASP1 LBR LCP1 LDHB LENG8 LIMA1 LIMCH1 LIMD1 LMF2 LMO7 LONP1 LPP LRBA LRPPRC LRRC40 LRRC41 LRRC49 LRRFIP1 LSM12 LSM14A LSM14B LSM2 LSM8 LTV1 LUC7L2 LUC7L3 LUZP1 LYPLA2 LYPLAL1 MACO1 MAGED1 MAGED2 MAP1B MAP2K1 MAP2K2 MAP2K3 MAP3K7 MAP4 MAP4K4 MAP4K5 MAP7D3 MAPRE1 MAPRE2 MAPT MARF1 MARK2 MARK3 MAST4 MAT2A MATR3 MAVS MB21D2 MCCC1 MCCC2 MCM2 MCM3 MCM4 MCM5 MCM6 MCM7 MCRIP1 MCRIP2 ME1 MED1 MEN1 MEPCE METTL2B MEX3A MFAP1 MICALL1 MINK1 MKI67 MLF2 MLH1 MLX MMS19 MOB2 MOB4 MOV10 MPHOSPH9 MPRIP MRE11 MRPL16 MRTFA MRTFB MSH6 MSTO1 MTDH MTHFD1 MTHFD1L MTMR1 MTMR6 MTMR9 MTNAP1 MTREX MTUS1 MYBBP1A MYH9 MYL12B MYL6 MYO1B MYO1C MYO6 N4BP1 NAA10 NAA15 NAA50 NACA NAE1 NAMPT NAP1L1 NAP1L4 NASP NAT10 NBEA NCAPG NCAPH NCDN NCK1 NCK2 NCKAP1 NCKAP5L NCLN NCOA7 NDRG1 NDRG3 NDUFA10 NDUFA9 NECAP2 NEDD1 NEDD8-MDP1 NEK9 NELFB NFKB2 NFKBIE NFX1 NHERF1 NKRF NME1 NMT1 NOC2L NOLC1 NONO NOP2 NOP56 NOP58 NOPCHAP1 NPEPPS NPLOC4 NPM1 NR3C1 NRBF2 NSA2 NSFL1C NSUN2 NT5DC2 NUCLEOLIN NUDC NUDCD3 NUDT11 NUDT21 NUDT5 NUFIP2 NUMA1 NUMB NUMBL NUP133 NUP153 NUP188 NUP205 NUP214 NUP58 NUP62 NUP88 NUP93 NUP98 OCRL OFD1 OGA OSBPL9 OTUB2 OTUD4 PA2G4 PABPC1 PABPC4 PACSIN2 PAICS PAIP1 PAK2 PAK3 PAK4 PALD1 PALLD PALM2AKAP2 PAN2 PAN3 PAPOLA PARD3 PARP1 PASK PATL1 PAWR PC PCBP1 PCBP2 PCCA PCCB PCM1 PCNA PCNP PDAP1 PDCD11 PDCD2L PDCD5 PDCD6 PDCD6IP PDCL PDLIM1 PDLIM3 PDLIM5 PDLIM7 PDXDC1 PDXP PDZD11 PEG10 PELO PES1 PEX14 PFAS PFDN1 PFDN2 PFDN4 PFDN5 PFDN6 PFKL PFKM PFKP PFN1 PGAM1 PGAM5 PGRMC2 PHACTR4 PHAF1 PHB1 PHB2 PHF6 PHGDH PHKA1 PI4KA PI4KB PICALM PIH1D1 PIK3C3 PIP4K2A PIP4K2B PIP4K2C PKM PKN2 PKP2 PLEKHA1 PLIN3 PLK1 PLS1 PLS3 PMCH PNISR PNO1 POGZ POLA2 POLD1 POLD3 POLH POLR2A POLR2B POLR2E POLR2H POP7 PPA1 PPAN-P2RY11 PPIA PPIL1 PPP1CA PPP1CC PPP1R10 PPP1R12A PPP1R13B PPP1R2 PPP2R1A PPP2R2A PPP2R5C PPP2R5D PPP4R3A PPP6C PPP6R1 PPP6R2 PPP6R3 PRDX1 PRDX2 PRDX6 PRKAA1 PRKAB1 PRKACB PRKAG1 PRKAG2 PRKDC PRMT1 PRMT5 PRMT7 PROSER2 PRPF19 PRPF31 PRPF6 PRPF8 PRPS1 PRRC2A PRRC2B PRRC2C PRUNE1 PSMA4 PSMA7 PSMC2 PSMC3 PSMC4 PSMC5 PSMD11 PSMD12 PSMD2 PSMD3 PSME3 PSPC1 PTBP1 PTPN1 PTPN11 PTPN12 PTPN13 PTPN23 PUF60 PUM1 PUM2 PURB PUS1 PXN PYM1 R3HCC1L R3HDM1 R3HDM2 RAB11FIP1 RAB11FIP5 RAB18 RAB1B RAB21 RAB3GAP2 RAB40C RAB5C RABEP1 RABGAP1L RABL6 RACK1 RAD50 RAI14 RALBP1 RALY RAN RANBP1 RANBP2 RANBP3 RANGAP1 RAPGEF6 RAPH1 RARS1 RASSF7 RASSF8 RAVER1 RBBP7 RBM10 RBM14 RBM15 RBM25 RBM27 RBM33 RBM39 RBMS1 RBMX RC3H1 RC3H2 RCC2 RDX REL RELA REPS1 RFC3 RFC4 RFC5 RFLNB RGPD1 RGPD6 RHEB RHOT2 RINL RIOK1 RLIG1 RNF214 RNPS1 RPAP1 RPAP3 RPL10 RPL10A RPL11 RPL12 RPL13 RPL13A RPL14 RPL15 RPL17 RPL18 RPL18A RPL19 RPL21 RPL22 RPL23 RPL23A RPL24 RPL26 RPL27 RPL27A RPL28 RPL29 RPL3 RPL30 RPL31 RPL32 RPL34 RPL35 RPL35A RPL36 RPL36A RPL36A-HNRNPH2 RPL37A RPL38 RPL4 RPL5 RPL6 RPL7 RPL7A RPL8 RPL9 RPLP0 RPLP1 RPLP2 RPN1 RPN2 RPP25L RPS10 RPS11 RPS12 RPS13 RPS14 RPS15 RPS15A RPS16 RPS17 RPS18 RPS2 RPS20 RPS21 RPS23 RPS24 RPS26 RPS27 RPS28 RPS3 RPS3A RPS4X RPS6 RPS6KA3 RPS7 RPS8 RPS9 RPSA RPTOR RRP12 RRP15 RRP1B RSL1D1 RTCB RTN4 RTRAF RUFY1 RUVBL1 RUVBL2 S100A11 SAP30BP SASS6 SCAMP3 SCIN SCML2 SCOC SCRIB SCYL2 SEC16A SEC23B SEC23IP SEC24B SEC61A1 SEC63 SECISBP2 SENP3 SEPTIN11 SEPTIN6 SEPTIN7 SEPTIN8 SEPTIN9 SERBP1 SERPINH1 SF1 SF3A1 SF3A2 SF3A3 SF3B1 SF3B2 SF3B3 SF3B4 SF3B5 SF3B6 SFPQ SFXN1 SH3D19 SH3GL1 SH3GL2 SH3GLB2 SH3PXD2B SH3RF1 SHC1 SHMT1 SHTN1 SIN3B SIRT2 SKA1 SKA2 SKA3 SLAIN2 SLC16A1 SLC1A5 SLC25A1 SLC25A10 SLC25A11 SLC25A13 SLC25A3 SLC25A4 SLC25A5 SLC25A6 SLC29A1 SLC7A5 SLFN11 SLK SLU7 SMAP1 SMAP2 SMARCA5 SMC1A SMC2 SMC3 SMC4 SMG1 SMG5 SMG7 SMG8 SMG9 SMN1 SNAP29 SNAPIN SNCA SND1 SNRNP200 SNRNP40 SNRNP70 SNRPA SNRPA1 SNRPB SNRPB2 SNRPC SNRPD1 SNRPD2 SNRPD3 SNRPE SNRPF SNU13 SNX1 SNX18 SNX2 SNX4 SNX9 SORBS1 SPAG5 SPAG9 SPART SPATA2 SPC24 SPNS1 SQSTM1 SREK1 SRGAP2 SRP54 SRP68 SRP72 SRPK1 SRPK3 SRPRA SRPRB SRRM1 SRSF1 SRSF10 SRSF11 SRSF2 SRSF3 SRSF4 SRSF7 SSR4 STAM STAM2 STAT1 STAT3 STAU1 STEEP1 STK24 STK38 STK4 STMN1 STRAP STRN4 STT3A STUB1 STXBP4 SUGT1 SULT1A1 SULT1A2 SULT1A4 SUMO4 SUPT16H SUPT5H SURF4 SV2A SVIL SWAP70 SYAP1 SYDE1 SYNCRIP SYNJ1 SYNJ2 SYNRG TAB1 TAB2 TACC1 TACC2 TACC3 TAF15 TAF7 TAGLN2 TANC1 TANGO6 TARDBP TARS1 TBC1D10B TBC1D15 TBC1D22B TBC1D5 TBC1D8 TBCB TBCE TBK1 TBKBP1 TCHP TCOF1 TCP1 TDRD3 TECR TES THRAP3 TIGAR TIMM23 TIMM50 TIPRL TJP1 TJP2 TKT TLN1 TM9SF3 TMEM165 TMEM33 TMEM97 TMOD3 TMPO TNIK TNIP1 TNPO1 TNPO3 TNRC18 TNRC6A TNRC6B TNRC6C TOMM22 TOP3B TOX4 TP53 TP53BP1 TP53BP2 TPD52 TPD52L2 TPGS1 TPM1 TPM3 TPM4 TPR TRA2A TRAP1 TRAPPC5 TRIM25 TRIM28 TRIM56 TRIM9 TRIP13 TRIP6 TRIR TRMT11 TSFM TSG101 TSLIG3A TTC28 TTF2 TTK TUBA1A TUBA1B TUBA1C TUBB TUBB2A TUBB2B TUBB3 TUBB4A TUBB4B TUBB6 TUBG1 TUBGCP2 TUFM TUT4 TXLNA TXLNG TXN TXNDC9 TXNL1 U2AF1 U2AF2 U2SURP UBA1 UBA52 UBAP2 UBAP2L UBE2I UBE2M UBE2O UBFD1 UBP1 UBR4 UNC45A UNKL UPF1 UQCR10 UQCRC2 USP10 USP14 USP15 USP16 USP22 USP9X UTP18 UTRN VAPA VAPB VARS1 VBP1 VCL VCPIP1 VDAC2 VDAC3 VIM VMA22 VMP1 VPS33B VPS4B VPS51 VRK1 WARS1 WASHC2A WASL WDR11 WDR18 WDR41 WDR44 WDR45 WDR6 WDR62 WDR70 WDR82 WDR83 WIPF2 WIPI2 WNK1 WRAP73 WWOX XIAP XPO1 XPO5 XPOT XRCC5 XRN1 YARS1 YARS2 YBX1 YBX3 YKT6 YLPM1 YTHDC2 YTHDF1 YTHDF2 YTHDF3 YWHAB YWHAE YWHAG YWHAQ YWHAZ ZBTB33 ZC3H15 ZC3H18 ZC3H7A ZC3HAV1 ZCCHC3 ZCCHC8 ZFP36L2 ZFR ZFYVE16 ZNF318 ZNF326 ZNF512 ZNF598 ZNF622 ZYX

Column: 41467_2024_47449_MOESM5_ESM.xlsx-TAP-MS_data_-_Fig_2B_and_H-Unnamed_1
Genes (372): ABCG2 ABLIM1 ACTA2 ACTBL2 ACTC1 ACTG1 ACTN1 ACTN2 ACTN3 ACTN4 ACTR2 ACTR3 AFAP1 AFDN AHNAK ALPG ALPI ALPP AMPD1 ANXA2 AP1B1 AP2A1 AP2A2 AP2B1 APOC3 ARPC1A ARPC1B ARPC3 ARPC4 ARPC5L ARRB1 ATL2 ATP1A1 ATP1B3 ATP5F1A ATP6AP1 ATP6V0A1 AZGP1 BASP1 BSG BST2 C1QBP CALD1 CALM2 CANX CAPZA1 CAPZA2 CAPZB CARMIL1 CASP12 CCNK CD109 CD44 CD55 CD58 CD59 CDC37 CEBPZ CFL1 CHLSN CKAP2 CLINT1 CLTC CNOT1 CNOT10 CNOT11 CNOT2 CNOT3 CNOT7 CNOT8 CNOT9 COBL CORO1C CSNK1D CTTN DAB2 DACT3 DBN1 DCAF6 DDB1 DDX17 DDX21 DDX3Y DDX5 DDX50 DECR1 DES DHX15 DHX30 DHX9 DMBT1 DNAJA1 DNAJA3 DNAJB11 DNASE1L1 DRG1 DSG2 EEF1A1 EFHD1 EFTUD2 EIF3A EIF3B EIF4B EIF4G1 ELAVL1 ESYT1 EWSR1 FAM217B FASN FAU FGD4 FLII FLNA FLNB FLOT1 FLOT2 FOXK1 FSCN1 FTSJ1 FTSJ3 FUS FXR2 FYCO1 FYN G3BP1 GAPDH GNAI1 GNAI2 GNAI3 GNAO1 GNAS GNB2 GNG12 GNL3 GPC2 GPRC5A GRWD1 GTF2I H1-1 H1-5 H2AC12 H2BC3 H4C1 HDAC2 HECA HIP1 HNRNPA1L2 HNRNPC HNRNPCL2 HNRNPF HNRNPH1 HNRNPH2 HNRNPK HNRNPM HNRNPR HNRNPU HNRNPUL1 HP1BP3 HSP90B1 HSPA1B HSPA1L HSPA2 HSPA5 HSPA8 HSPA9 HSPH1 ILF2 ILF3 IP6K3 IQGAP1 ISG15 IVNS1ABP KEAP1 KHDRBS1 LARP1 LGALS1 LIMA1 LIMCH1 LMO7 LRRFIP2 LUZP1 LYAR LYN LYZ MATR3 MCM5 MELTF MISP MKRN1 MME MOV10 MSLN MTUS2 MYADM MYBBP1A MYH10 MYH9 MYL12A MYL6 MYO18A MYO1C MYO6 NAA10 NAP1L1 NCKIPSD NEXN NOP2 NPM1 NT5E NUCLEOLIN NXN PABPC1 PABPC1L2A PABPC4 PABPC4L PACSIN3 PALM2AKAP2 PAWR PCBP1 PGAM5 PHLDB2 PICALM PIK3C2A PIP PLEKHG7 PLOD3 PNP POLDIP2 POLR1G PPP1CA PPP1R12A PPP1R13B PPP1R18 PPP1R9B PRDX1 PRDX2 PRDX3 PRDX4 PRKAR2A PRMT5 PROCR PRPF31 PRPF8 PRPS1L1 PRSS2 PRSS3 PRSS56 PUF60 PUS7 RACK1 RAVER1 RBM10 RBM39 RBM8A RECQL5 RFC1 RFC2 RIOK1 RNPS1 RPL10 RPL11 RPL12 RPL13 RPL14 RPL17 RPL18 RPL22 RPL23 RPL24 RPL27 RPL27A RPL3 RPL31 RPL37A RPL4 RPL6 RPL7 RPL7A RPLP0 RPLP1 RPLP2 RPS10 RPS14 RPS16 RPS18 RPS2 RPS20 RPS23 RPS24 RPS25 RPS26 RPS27 RPS28 RPS3 RPS4X RPS6 RPS7 RPS8 RPS9 RPSA RPTOR RTN4RL2 RUVBL1 SCAI SDF2L1 SERBP1 SF3A1 SF3B1 SF3B2 SF3B3 SF3B4 SIPA1 SLC1A3 SLC25A5 SLC25A6 SLC2A1 SLC38A2 SLC3A2 SLC7A5 SMPDL3B SNAP91 SNRNP200 SNRPB SORBS2 SPECC1 SPECC1L SPTAN1 SPTB SPTBN1 SPTBN2 SRRM1 SRSF1 SRSF11 SRSF7 STEAP4 STK38 STOM SVIL SYNCRIP SYNE1 SYNPO TARDBP TFRC THRAP3 TJP1 TJP2 TMOD3 TPM1 TPM2 TPM3 TPM4 TRIM21 TUBA1C TUBA4A TUBB TUBB2B TUBB4B UBA52 UBAP2L ULBP2 UNK UNKL UPF1 VIM WDR1 WDR6 WDR77 YBX1 YBX3 YES1 YWHAE ZC3HAV1
